Gene lists read by software from the paper's tables and supplementary files (Rummagene). Names were converted to human gene symbols, whatever the organism studied; row order is not kept.

Genes (5): BAG6, C6orf47, CLIC1, GPANK1, PRB3
Column: nutrients-16-03189.nxml-Table_2-Group; nutrients-16-03189.nxml-Table_3-Group

Paper: PMC11434907
